Source: Rummagene, which extracts columns of genes from supplementary tables. Genes are given as human symbols even where the study used another organism, and not in the table's order.

Genes (94): ACVR2B, ADAMTS5, ADAMTS9, ADAR, ADRA2A, APLN, ARC, ASIC1, ATP6AP2, BHLHE40, BMAL1, BMP7, BNIP3, CA2, CAMK2A, CAMK2G, CCN2, CCND1, CDKN1A, CES1, CLU, CMKLR1, CREM, CRHR2, CRY1, CRY2, CTH, CXCL14, DBP, DEPTOR, DLK1, DMPK, DUSP1, DYRK1B, EGLN3, EGR1, ENHO, ESRRG, F2RL1, F3, FLCN, FNDC5, GCK, GPR4, GRB14, HDAC4, IDH2, IGF1, IRF7, ITGB1, ITGB5, KCNMA1, KLF10, KSR1, MAF, METRNL, NCAM1, NRIP1, NUAK1, OPN3, PER2, PIK3CD, PIK3R3, PLCD4, PLCL1, PPP1R1A, PPP2CA, PTCH1, RAB31, RGCC, RORA, SESN3, SETD7, SMTNL1, SORBS1, SOX4, SOX6, SOX9, SPHK1, SREBF1, STARD10, STAT5A, STAT5B, TGFB1, THBS1, TLR4, TP63, TRAF3, TRIB3, TRIM13, UCHL1, UCP2, VTN, WFS1
Column: 42003_2023_5213_MOESM4_ESM.xlsx-Sheet1-Symbol

Paper: PMC11166981
